Source: Rummagene, which extracts columns of genes from supplementary tables. Genes are given as human symbols even where the study used another organism, and not in the table's order.

Genes (11): GCM1, CDX2, TBXT, POU5F1, SP5, ASCL2, HTRA4, ITGA1, CGA, MMP2, ITGA5
Column: v1.xml-Table_1-Primer_Name

Paper: PMC6730560
